Paper: PMC8477535 (part 1 of 25)
Gene lists read by software from the paper's tables and supplementary files (Rummagene). Names were converted to human gene symbols, whatever the organism studied; row order is not kept.

Column: 12943_2021_1419_MOESM17_ESM.xlsx-Clustermarker_MF312-Unnamed_0; 12943_2021_1419_MOESM17_ESM.xlsx-Clustermarker_MF312-gene
Caption: We also followed patient MF312, who received topical chlormethine hydrochloride **16**  Additional file 17: Table S16
Genes (176): A2M, ACKR1, ACTA2, AIF1, APCDD1, APOD, APOE, AQP3, ASPN, BCAN, C1QA, C1QB, C1QC, C3, CALML5, CAVIN2, CCL14, CCL17, CCL18, CCL19, CCL2, CCL21, CCL22, CCL4, CCL5, CCN5, CCR7, CD3E, CD52, CD68, CD7, CD74, CENPF, CFD, CFH, CLDN5, CLEC14A, CLEC3B, COL11A1, COL17A1, COL18A1, COL1A1, COL1A2, COL3A1, COL6A1, COL6A2, COL6A3, COMP, COX4I2, COXFA4L2, CTSK, CXCL12, CXCL13, CXCL14, CXCR4, DCD, DCN, DCT, DMKN, DPEP1, DSC3, DSG1, DSP, DST, EDNRA, EFEMP1, ELN, EPS8, F13A1, FABP4, FBN1, FSTL1, FTL, FYB1, GNG11, GPC3, H2AZ1, H4C3, HLA-DPA1, HLA-DPB1, HLA-DQA1, HLA-DQB1, HLA-DRA, HLA-DRB1, HLA-DRB5, HMGB2, HOPX, IGFBP6, IGFBP7, IL1B, IL32, IL7R, KIT, KRT1, KRT10, KRT14, KRT15, KRT16, KRT17, KRT2, KRT5, KRT6A, KRTDAP, LAMP3, LTB, LYVE1, LYZ, MCAM, MFAP5, MGP, MLANA, MMP2, MMRN1, MS4A1, MT2A, MUCL1, MXRA5, MYH11, MYL9, NHERF2, NKG7, NUSAP1, PCSK2, PECAM1, PERP, PGM2L1, PI16, PLA2G2A, PLP1, PLVAP, PMEL, POSTN, PPFIBP1, PRG4, PTGDS, PTPRC, PTTG1, RAC2, RAMP2, RAMP3, RBP7, RERGL, RGS16, RGS5, RNASE1, S100A14, S100A2, S100A7, S100A8, S100A9, SBSN, SELE, SFN, SLC38A2, SORBS2, SPARC, SPARCL1, STEAP4, STMN1, SYT8, TAGLN, TFF3, TFPI, TM4SF1, TNC, TOP2A, TPM1, TPM2, TSPAN7, TUBA1B, TYR, TYROBP, TYRP1, UBE2C, UCP2, VWF

Column: 12943_2021_1419_MOESM19_ESM.xlsx-C0_FB-1-Unnamed_0; 12943_2021_1419_MOESM19_ESM.xlsx-C0_FB-1-Gene
Caption: (Fig. S6A-B, Table S16). Despite complete clinical clearance, general decreases in inflammatory mediators (Tables S17-S**18**)  Additional file 19: Table S18
Genes (555): ABI3BP, ABL2, ACADVL, ACAP2, ACKR3, ADAM12, ADAMTS2, ADAMTS5, ADAR, ADGRE5, ADH1B, ADI1, ADM, AHNAK2, AHR, AK1, AK3, AKR1C1, AKR1C2, ALDH2, ALDOA, ANG, ANGPTL2, ANK2, ANKRD28, ANPEP, ANXA1, ANXA11, ANXA4, ANXA5, AOX1, APBB1IP, APCDD1, APOD, APOE, AQP1, AQP3, ARGLU1, ARID5B, ARL2, ARL6IP1, ATOX1, ATP2A2, ATP2B4, ATP5F1E, ATP5ME, ATP5MF, ATP5MJ, ATP5MK, AUP1, AXL, B2M, BAG2, BASP1, BLVRB, BMP1, BRD2, BTF3, C12orf57, C15orf61, C1QBP, C1QTNF3, C1QTNF7, C1R, C1S, C3, C5orf24, CA12, CADM3, CALM3, CAMK1D, CAPG, CAPN2, CAPS, CAV1, CAVIN3, CCDC146, CCDC85B, CCL2, CCN1, CCN2, CCND2, CCNI, CD109, CD24, CD248, CD44, CD47, CD55, CD68, CD99, CDA, CDH13, CEBPB, CEBPD, CERCAM, CFB, CFD, CFH, CFL1, CHRAC1, CILP, CITED2, CLEC11A, CLTB, CLU, CNN3, CNTN1, COL14A1, COL15A1, COL17A1, COL4A1, COL5A1, COL5A2, COL6A1, COL6A3, COL8A1, COMP, COX17, COX7A1, CP, CPB1, CPE, CPZ, CRABP2, CRAT, CRIP1, CRIP2, CRISPLD2, CRLF1, CRTAC1, CSNK2B, CST3, CTHRC1, CTSA, CTSB, CTSL, CYC1, DDR2, DEK, DKK2, DKK3, DMKN, DNAJB1, DNAJC1, DPP4, DSC3, DSG1, DSP, DYNLT1, ECM1, ECM2, EEF1A1, EEF1B2, EEF1D, EEF1G, EEF2, EIF2AK2, EIF3E, EIF3L, EIF4B, EIF4G2, ELN, EMD, EMP1, EMP3, ENO1, ENPP2, EPSTI1, F10, FAAP20, FABP3, FABP5, FAP, FAT1, FAU, FBL, FBLN1, FBN1, FGF7, FGFR1, FHL1, FHL2, FIBIN, FILIP1L, FLNA, FMOD, FN1, FOSB, FRMD6, FSTL1, FTL, FUS, FXYD3, FXYD5, GADD45GIP1, GAPDH, GAS6, GAS7, GBP1, GEM, GFRA1, GLIPR2, GLUD1, GNPTG, GPRC5A, GPX3, GSN, GSTM5, GUK1, HAS1, HAS2, HEG1, HES1, HEXA, HEXB, HIF1A, HLA-A, HLA-B, HLA-C, HLA-E, HM13, HMCN1, HMGN1, HMGN2, HNRNPA1, HOPX, HPGD, HSD3B7, HSP90AA1, HSP90AB1, HSP90B1, HSPA1A, HSPA1B, HSPB2, HSPB6, HSPH1, HTRA3, ID1, ID2, ID3, IER2, IER3, IFI27, IFI27L2, IFI35, IFI44L, IFI6, IFIT1, IFIT3, IFITM1, IFITM3, IGFBP4, IGFBP6, IGFBP7, IGSF10, IL11RA, IL1R1, IL32, INSIG1, IRF1, IRF2BP2, IRF7, ISG15, ITGA11, ITGA5, ITGAV, ITGB1, ITM2B, JUN, JUP, KAZALD1, KDELR2, KITLG, KLF4, KLF5, KLF6, KLF9, KRT1, KRT10, KRT14, KRT15, KRT2, KRT5, KRTDAP, LDHA, LEPR, LGALS3, LGALS3BP, LGALS7, LGALS7B, LHFPL2, LIMA1, LMCD1, LMNA, LOC102724023, LOX, LOXL2, LRP1, LRRC15, LRRC32, LRRFIP1, LRRFIP2, LTBP4, LTBR, LUC7L3, LY6D, LY6E, MAP1LC3A, MAP3K8, MATN4, MCUB, MEDAG, METTL9, MFAP2, MFAP5, MFGE8, MGLL, MGP, MMP14, MOCS2, MPZL1, MRC2, MRPL41, MRPL52, MRPS6, MT1E, MT1M, MT2A, MTCH1, MVP, MX1, MX2, MXRA8, MYOF, MZT2B, NAA10, NAAA, NACA, NAV1, NBPF1, NBPF26, NCOR2, NDFIP1, NDUFA1, NDUFA11, NDUFA13, NDUFA3, NDUFB1, NDUFC2, NEDD8, NFATC2, NICOL1, NID1, NME1, NME2, NNMT, NOP53, NPM1, NR1D1, NR4A1, NT5C, NT5E, NUCKS1, OAS1, OAS2, OAS3, OGN, OMD, P4HA3, P4HB, PABPC1, PAM, PCOLCE2, PDE4D, PDGFRB, PDK4, PDLIM4, PDPN, PENK, PER1, PER3, PERP, PET100, PFDN5, PFN1, PGLS, PGRMC1, PHGDH, PI16, PITHD1, PKM, PLA2G2A, PLAC9, PLBD1, PLBD2, PLEC, PLPP1, PLSCR1, PLXDC1, POSTN, PPDPF, PPIC, PPM1G, PPP1R10, PPP1R15A, PRELID1, PRELP, PRG4, PROCR, PRRX1, PRSS23, PSMA1, PSMB8, PSMB9, PSMD9, PSME1, PSME2, PTGES, PTGFR, PTGFRN, PTGIS, PYCARD, QPCT, RAB13, RAB32, RAB5IF, RACK1, RARRES2, RBM25, RBM4, RBMS1, RCN1, RGCC, RGS16, RHOB, RIPOR2, RNASE4, RNASEK, RNF130, RNF213, ROMO1, RORA, RRAGA, RSRP1, RUNX1, S100A10, S100A11, S100A14, S100A2, S100A4, S100A6, SASH1, SAT1, SCARB2, SDHD, SEC61G, SELENOS, SEMA3B, SEPTIN9, SERF2, SERPINE2, SERPINH1, SFN, SFRP1, SFRP2, SFRP4, SGCA, SGK1, SH3BGRL3, SH3GL1, SH3GLB1, SHISA4, SHISA5, SIGIRR, SLC25A39, SLC25A6, SLC39A14, SLIRP, SLIT3, SLPI, SMARCB1, SMIM7, SNRPG, SNX21, SNX9, SOD2, SP5, SPARC, SPG21, SPOCK1, SPON1, SPON2, SPPL2A, SPRY1, SRPX, SRPX2, SSC5D, STAT1, STEAP4, STMN2, STUB1, SULF1, SURF4, SVEP1, SYAP1, TAGLN2, TFG, TGFBR2, THBS1, THBS2, THY1, TIMP1, TIMP3, TMBIM4, TMCO1, TMEM160, TMEM165, TMSB4X, TNC, TNFAIP6, TNFRSF12A, TNXB, TPM4, TPT1, TRIO, TSHZ2, TSPAN3, TSPAN8, TUBB2A, TUBB6, TUSC3, TXNIP, TYMP, UBA52, UBC, UBE2E3, UBE2J2, UBE2L6, UBE2V1, UFL1, UGDH, UGP2, UQCRFS1, VCAN, VCL, VMP1, WDR1, XAF1, XBP1, YBX1, ZFAND5, ZFP36L2, ZNFX1, ZYX

Column: 12943_2021_1419_MOESM19_ESM.xlsx-C1_TC-1-Unnamed_0; 12943_2021_1419_MOESM19_ESM.xlsx-C1_TC-1-Gene
Caption: (Fig. S6A-B, Table S16). Despite complete clinical clearance, general decreases in inflammatory mediators (Tables S17-S**18**)  Additional file 19: Table S18
Genes (491): ABCA5, ACTB, ADAR, ADIRF, ADRB2, AHNAK2, AK4, ALDH2, ALDH3A1, ALDH3A2, ALDH7A1, ALOX5AP, AMOTL1, ANP32B, ANXA11, ANXA6, ANXA8L1, AOPEP, APBB1IP, APCDD1, APOD, APOE, APP, AQP3, ARHGAP5, ARHGDIB, ARID5B, ARL2, ARL4D, ARL6IP1, ARPC3, ASPH, ATF3, ATP1B3, ATP5F1E, ATP5ME, AVPI1, B2M, BAG3, BAIAP2, BATF, BAX, BCAM, BCL11A, BICD2, BLVRB, BRD2, BST2, BTF3, BTG1, BTG2, C19orf33, CA12, CA2, CALD1, CALML3, CALML5, CAPG, CAPNS2, CARD16, CAV1, CAV2, CAVIN1, CBR1, CCDC85B, CCL2, CCL27, CCND1, CCR7, CD109, CD151, CD2, CD247, CD27, CD37, CD3D, CD3E, CD3G, CD4, CD5, CD52, CD55, CD59, CD7, CD74, CD9, CDC42SE2, CDH13, CDHR1, CDKN1A, CDKN2AIP, CES2, CFL1, CFLAR, CHMP4B, CITED2, CKS2, CLCA2, CLDN1, CLEC2A, CLTB, COL17A1, CORO1A, COXFA4L2, CRABP2, CRYAB, CSNK2B, CST7, CSTA, CTLA4, CTNNA1, CTNNBIP1, CTNND1, CTSS, CXADR, CXCL14, CXCR4, CYB5A, CYBA, CYBRD1, CYTIP, DAAM1, DAPL1, DAZAP2, DCN, DDIT3, DEFB1, DEGS1, DHCR24, DMKN, DNAJA1, DNAJB1, DOCK2, DPP7, DSC1, DSC3, DSG1, DSG3, DSP, DST, DSTN, DUSP1, DYNLL1, EEF1B2, EEF1G, EEF2, EFNA1, EFNB1, EGFR, EGR1, EIF1AX, EIF5, ELL2, EMB, EMP1, EMP2, EMP3, ENTPD1, EPHB6, EPHX1, EPS8L2, EPSTI1, ESRP1, ETS1, EVPL, EXPH5, F11R, FABP5, FAT1, FBXW7, FERMT1, FGFBP1, FHL2, FKBP5, FOS, FOSB, FOXP3, FSCN1, FTH1, FXYD3, FXYD5, FYB1, FZD6, GADD45B, GADD45GIP1, GBP2, GBP5, GJA1, GLUL, GMFG, GNAI1, GNG12, GPNMB, GPR183, GPSM3, GRN, GSN, GSTM3, GSTP1, GTF3A, H1-0, H2AX, H2AZ1, H3-3B, HBEGF, HCLS1, HCST, HDLBP, HES1, HEXIM1, HINT1, HLA-A, HLA-B, HLA-C, HLA-DPA1, HLA-DPB1, HLA-DQA1, HLA-DQB1, HLA-DRB5, HLA-E, HLA-F, HMGN1, HOOK2, HOPX, HOXA9, HSP90AA1, HSP90AB1, HSPA1A, HSPA1B, HSPA2, HSPA5, HSPA6, HSPB1, HSPD1, HSPE1, HSPH1, ICAM3, ID1, ID3, IER2, IER3, IER5, IFI44L, IFI6, IFITM1, IFITM2, IFRD1, IL18, IL20RB, IL2RA, IL32, IL7R, IMPA2, IMPDH2, INTS6, IRF2BP2, IRF6, ISG15, ISG20, ITGA2, ITK, ITM2B, IVNS1ABP, JAG1, JUN, JUNB, JUP, KDM6B, KITLG, KLC3, KLF10, KLF4, KLF5, KLK11, KRT1, KRT10, KRT14, KRT15, KRT17, KRT2, KRT5, KRT6A, KRTDAP, LAD1, LAIR2, LAMB3, LAT, LCP1, LDAF1, LDHB, LEPROTL1, LGALS3, LGALS7, LGALS7B, LIMD2, LMO4, LRRFIP1, LSP1, LY6D, LY6E, LYPD3, MAFB, MARCKS, MGP, MMP28, MPZL2, MRPS24, MT1X, MT2A, MX1, MYC, MYL12A, NAA10, NAAA, NDFIP1, NDUFA11, NDUFA3, NDUFB8, NEDD8, NET1, NFE2L2, NFIA, NFIB, NFIC, NFIX, NIBAN1, NME1, NME2, NR4A1, NR4A2, NSG1, NUPR1, PALLD, PALMD, PBXIP1, PDE3B, PDLIM1, PDLIM4, PERP, PET100, PFN1, PHGDH, PHPT1, PIM2, PKP1, PLEKHA5, PLK2, PLPP2, PLS3, PLTP, PMP22, PNRC1, POSTN, PPM1G, PPP1CA, PPP1R10, PPP1R13L, PPP1R15A, PPP1R16A, PPP2R3A, PRDM1, PRDX6, PRELID1, PRR13, PRXL2A, PSAT1, PSENEN, PSMA2, PSMB10, PSMB8, PSMB9, PSME1, PSME2, PTGS1, PTPN13, PTPRC, PTPRZ1, PYCARD, RAB10, RAB13, RAB25, RAB27B, RAB38, RAC2, RALBP1, RARG, RASD1, REV3L, RGS1, RGS10, RHOB, RHOC, RIOK3, RNASEK, RNASET2, RND3, RNF213, RSRP1, RTN4, S100A13, S100A14, S100A16, S100A2, S100A4, SARAF, SBSN, SDC1, SELENOP, SELENOW, SELL, SELPLG, SEPTIN10, SEPTIN6, SERPINB5, SERPINH1, SERTAD1, SFN, SGK1, SH2D2A, SH3BGRL3, SLC25A5, SLC38A2, SLC39A6, SMAD5, SNAI2, SOX15, SP100, SPARC, SPINT2, SPOCK2, SPTSSA, SRGN, SRSF3, STAT1, STK17B, STK4, SVIL, SYT8, SYTL3, TAX1BP3, TCF4, TENT5A, TENT5B, TFAP2A, TFAP2C, THBD, THEM4, THEM5, TIGIT, TINCR, TM4SF1, TMBIM1, TMEM160, TMEM45A, TMEM79, TMSB10, TMSB4X, TNF, TNFRSF18, TNFRSF1B, TNFRSF4, TOB2, TP53AIP1, TP63, TPD52L1, TPPP3, TRAF3IP3, TRIM29, TRIP6, TSC22D3, TSPAN4, TSPO, TUBA1B, TUBA1C, TUBB2A, TUBB4B, TXN, TYMP, UBB, UCP2, VAV3, VDAC2, VGLL4, VIM, WASL, YBX3, ZC3H12A, ZFAND2A, ZFP36L1, ZFP36L2, ZNF385A

Column: 12943_2021_1419_MOESM19_ESM.xlsx-C2_EC-1-Unnamed_0; 12943_2021_1419_MOESM19_ESM.xlsx-C2_EC-1-Gene
Caption: (Fig. S6A-B, Table S16). Despite complete clinical clearance, general decreases in inflammatory mediators (Tables S17-S**18**)  Additional file 19: Table S18
Genes (616): A2M, ABLIM1, ACADVL, ACAP2, ACKR1, ACOT7, ACTG1, ACTN1, ACVRL1, ADAM15, ADAMTS1, ADAMTS4, ADAR, ADM5, ADRB2, AFF1, AGRN, AGTRAP, AK2, ANP32B, ANXA1, ANXA11, ANXA2, AP1S2, AP2M1, APLNR, APOE, APOL1, APOL6, APP, AQP3, AREG, ARF5, ARHGDIA, ARHGDIB, ARL2, ARL4D, ARL5B, ARL6IP1, ARL6IP4, ARPC2, ARPC3, ASXL1, ATF3, ATOX1, ATP1B3, ATP5F1E, ATP5ME, ATP5MF, ATP5MJ, ATP5MK, AUP1, B2M, BACE2, BAG1, BAG3, BCAP31, BMPR2, BRD2, BST2, BTG2, C19orf33, C1QBP, C1QTNF1, C1R, C2CD4B, C5orf24, C7, CALM3, CALR, CAPNS1, CARD16, CASP1, CAST, CAVIN2, CAVIN3, CBR1, CCDC50, CCDC69, CCDC85B, CCL14, CCL2, CCN1, CCN2, CD47, CD63, CD68, CD74, CD81, CD99, CDIPT, CDKN1A, CFLAR, CH25H, CHMP2A, CHMP5, CIMAP1B, CITED2, CKS2, CLDN5, CLEC14A, CLEC3B, CLTC, CLU, CMIP, CMPK2, CNDP2, COL15A1, COL18A1, COL4A1, COL4A2, COX5B, COX6C, COX7A1, COX7A2, COX7C, CPD, CRIM1, CRIP1, CSF2RB, CSNK2B, CSRNP1, CSRP2, CST3, CTHRC1, CTNNAL1, CTSB, CTSS, CXCL10, CXCL11, CXCL14, CXCL2, CYB5R3, CYBA, CYC1, CYTH1, CYTL1, DAAM1, DCN, DDIT4, DDX60L, DECR1, DEK, DEPP1, DGCR6L, DHX58, DIPK2B, DMKN, DNAJA1, DNAJB1, DNAJC1, DOCK9, DPYSL2, DSC3, DSG1, DSP, DST, DTX3L, DUSP1, DUSP23, DUSP5, DYNC1H1, DYNC1I2, DYNLL1, DYNLT1, ECE1, ECSCR, EDN1, EEF1A1, EEF1B2, EEF1G, EEF2, EFNA1, EHD4, EIF2AK1, EIF2AK2, EIF2S2, EIF5A, ELOB, ENG, ENO1, ENY2, EPAS1, EPN1, EPSTI1, ERAP2, ERRFI1, ERVK3-1, ETS2, EVA1C, F2R, FAAP20, FAM107A, FBN1, FILIP1L, FKBP1A, FKBP9, FLNA, FOS, FOSB, FOXP1, FSTL1, FTH1, FXYD3, G0S2, GADD45B, GADD45GIP1, GBP1, GBP2, GBP4, GBP5, GFER, GIMAP4, GLA, GLUD1, GNAI2, GNG5, GNPTG, GNS, GRINA, GRN, GRSF1, GSDMD, GSTK1, GSTO1, GTF3A, GUK1, H2AX, H2AZ1, H3-3B, H4C3, HAPLN3, HBEGF, HEG1, HELZ2, HERC2, HERC5, HERC6, HES1, HHEX, HLA-A, HLA-B, HLA-C, HLA-DMB, HLA-DPA1, HLA-DPB1, HLA-DQA1, HLA-DQA2, HLA-DQB1, HLA-DRB5, HLA-F, HMGN1, HNRNPA2B1, HNRNPK, HSF1, HSP90AA1, HSP90AB1, HSPA1A, HSPA1B, HSPA8, HSPB1, HSPD1, HSPE1, HSPG2, HSPH1, HTATIP2, ICAM1, ICAM2, ID2, IER2, IER3, IER5, IFI27, IFI35, IFI44, IFI44L, IFI6, IFIH1, IFIT1, IFIT2, IFIT3, IFIT5, IFITM1, IFITM3, IGFBP4, IGFBP7, IL18BP, IL6, IL6ST, INSIG1, IRF7, ISG15, ISG20, ITGAV, ITGB1, ITGB4, ITM2B, JAK1, JAM2, JUN, JUNB, JUP, KDELR2, KDM6B, KLF10, KLF2, KLF4, KLF5, KMT2E, KRT1, KRT10, KRT14, KRT2, KRT5, KRTDAP, KTN1, LAMB1, LAP3, LDLR, LGALS7, LGALS7B, LGALS9, LIFR, LMAN2, LOC102724594, LRRC1, LRRFIP1, LRRFIP2, LUC7L3, LY6D, LY6E, MACF1, MAF1, MAFF, MALL, MAP1LC3A, MAP1LC3B, MAT2A, MATN2, MCUB, MDK, MEOX2, METTL9, MGLL, MGP, MMRN1, MOB2, MORF4L1, MRPL41, MRPL52, MRTFB, MT2A, MTCH1, MTLN, MX1, MX2, MYC, MYCBP2, MYH9, MYL12A, MYL12B, MYO5A, MYOF, MZT2B, NAA38, NAPA, NCOA7, NDFIP1, NDUFA1, NDUFA11, NDUFA2, NDUFA3, NDUFB1, NDUFB2, NDUFB7, NDUFC1, NECTIN2, NEDD8, NFE2L1, NFKBID, NIBAN2, NIPSNAP2, NME1, NME2, NMI, NNMT, NPDC1, NR1D1, NR4A1, NR4A2, NSMCE4A, NT5E, NTAN1, NUDT14, OAS1, OAS2, OAS3, OASL, OLFM1, OPTN, OTUB1, P4HB, PAIP1, PALMD, PARP14, PARP9, PARVA, PARVB, PAXX, PDE4B, PDGFB, PDIA3, PDIA6, PDLIM1, PDLIM4, PDLIM5, PEF1, PER1, PERP, PET100, PFKP, PFN1, PGLS, PHF11, PIM3, PLA1A, PLAAT4, PLEC, PLK2, PLSCR1, PML, PNPLA2, PNRC1, POLR2L, POMP, PON2, PPIB, PPIC, PPM1G, PPP1R10, PPP1R15A, PPP3CA, PRCP, PRELID1, PRPF31, PRR13, PRSS23, PRXL2A, PSIP1, PSMA2, PSMB10, PSMB2, PSMB8, PSMB9, PSME1, PSME2, PYURF, RAB3C, RAB4A, RACK1, RAI14, RAMP3, RANBP1, RAP1B, RASA4, RBCK1, RBM17, RBP7, RCAN1, RCN1, RDX, REL, RELL1, RGS16, RHOB, RHOC, RIGI, RNASEK, RND1, RNF10, RNF115, RNF130, RNF145, RNF19A, RNF213, RNF7, ROMO1, RPN2, RRAGA, RSAD2, RSRP1, RTP4, S100A11, S100A13, S100A14, S100A2, S100A4, S100A6, SAMD9, SAMD9L, SAMHD1, SCARB2, SDHD, SEC61G, SEC62, SELE, SELENOM, SELENOS, SELP, SEM1, SERP1, SERPINB6, SERPING1, SERTAD1, SFN, SH3GLB1, SH3TC1, SHFL, SHISA5, SLAMF1, SLC15A3, SLC25A39, SLC2A3, SLC40A1, SLCO2A1, SLFN5, SLIRP, SMARCB1, SNAI1, SNCA, SNRPG, SNX3, SOCS2, SORBS2, SOX7, SP100, SP110, SPARCL1, SPATS2L, SPCS3, SPPL2A, SPTBN1, SPTLC2, SRP14, SRSF7, STAB1, STAT1, STAT2, STK17A, SURF4, SYNE2, SYNGR2, TAGLN2, TAP1, TAPBP, TCN2, TES, TESC, TFG, TGFBR2, TGM2, THBD, THBS1, TIFA, TIMM8B, TM9SF2, TMEM147, TMEM160, TMEM165, TMEM219, TMEM258, TMOD3, TMSB10, TNFAIP3, TNFRSF1A, TNFSF10, TOMM5, TPM3, TPM4, TPT1, TRAPPC1, TRIB1, TRIM22, TRIM56, TSC22D1, TSC22D3, TSPAN3, TUSC2, TYMP, UBC, UBD, UBE2J2, UBE2L6, UBL5, UGCG, UQCR10, UQCR11, UQCRFS1, UQCRQ, USP18, VWA1, VWF, WARS1, WDFY1, XAF1, YPEL5, ZC3H12A, ZDHHC24, ZDHHC3, ZFAND5, ZFP36, ZFP36L1, ZNF385D, ZNF580, ZNFX1, ZYX

Column: 12943_2021_1419_MOESM19_ESM.xlsx-C3_FB-2-Unnamed_0; 12943_2021_1419_MOESM19_ESM.xlsx-C3_FB-2-Gene
Caption: (Fig. S6A-B, Table S16). Despite complete clinical clearance, general decreases in inflammatory mediators (Tables S17-S**18**)  Additional file 19: Table S18
Genes (650): ABI3BP, ABL1, ABL2, ABLIM1, ACADVL, ACKR3, ADAM9, ADAMTS2, ADAR, ADH1B, ADI1, ADM, AGAP1, AGPAT2, AHNAK2, AK1, AKR1C1, AKR1C2, ALDH2, ALDOA, ANG, ANGPTL2, ANK2, ANKRD28, ANPEP, ANXA1, ANXA11, ANXA2, ANXA5, AOX1, APBB1IP, APCDD1, APOD, APOE, APOL6, AQP1, AQP3, ARHGAP10, ARID5B, ARL2, ARL6IP1, ARL6IP4, ARPC2, ATL3, ATP2A2, ATP5F1E, ATP5ME, ATP5MJ, ATP5MK, AUP1, AUTS2, AXL, B2M, BAG1, BAG2, BASP1, BGN, BRD2, BTF3, C11orf96, C12orf57, C15orf61, C1QBP, C1QTNF3, C1R, C1S, C1orf21, C3, C5orf24, CA12, CAB39L, CADM3, CAMK1D, CAPG, CAPN2, CAST, CAVIN3, CBLB, CCDC146, CCDC85B, CCN1, CCN2, CCNI, CD151, CD248, CD44, CD47, CD55, CD68, CD70, CD99, CDA, CDH13, CDIPT, CEBPB, CEBPD, CERCAM, CFAP69, CFB, CFD, CFH, CFL1, CHMP4B, CHRAC1, CILP, CLEC11A, CLIC1, CLIC4, CLIP1, CLTB, CLU, CNN3, COL12A1, COL14A1, COL15A1, COL17A1, COL18A1, COL1A2, COL5A2, COL6A3, COL8A1, COMP, COX17, COX4I1, COX7A1, CP, CPB1, CPZ, CRABP2, CRAT, CRIP1, CRISPLD2, CRLF1, CRTAC1, CRYAB, CSNK2B, CST3, CTHRC1, CTNNA1, CTSA, CTSB, CTSF, CTSL, CTTN, CXCL14, CYC1, DBN1, DDIT4, DDX21, DEFB1, DEK, DESI2, DKK1, DKK2, DKK3, DLGAP4, DMKN, DNAJB1, DNAJC1, DPP4, DPP7, DSC3, DSG1, DSP, DYNC1H1, DYNLT1, DYNLT3, ECM1, ECM2, EDEM2, EEF1A1, EEF1B2, EEF1D, EEF1G, EEF2, EIF2AK2, EIF2S2, EIF3L, EIF4A2, EIF4B, EIF4G2, EIF5A, EMD, EMP1, EMP3, ENO1, ENTPD1, EPHB6, EPSTI1, ERGIC1, ERRFI1, F10, F13A1, F3, FAAP20, FABP5, FAM20A, FAU, FBL, FBN1, FGF7, FHL1, FHL2, FIBIN, FLNA, FLOT1, FMOD, FOSB, FSCN1, FST, FSTL1, FTL, FXYD1, FXYD3, FXYD5, GADD45GIP1, GALNT15, GAPDH, GAS7, GBE1, GBP1, GBP2, GEM, GFPT2, GINM1, GLIPR1, GLIPR2, GLRX, GLUD1, GNPTG, GPCPD1, GPRC5A, GPX3, GPX4, GRB2, GRN, GSN, GSTM3, GSTM5, GTF3A, GUK1, GYPC, H3-3A, HAS1, HAS2, HDAC9, HEG1, HES1, HEXA, HEXB, HEXIM1, HIF1A, HK1, HLA-A, HLA-B, HLA-C, HLA-E, HM13, HMCN1, HMGN1, HMGN2, HNRNPAB, HPGD, HSD3B7, HSP90AA1, HSP90AB1, HSPA1A, HSPA1B, HSPB1, HSPB2, HSPB6, HSPB7, HSPH1, HTRA3, ID1, ID2, ID3, IER2, IER3, IFI27, IFI35, IFI44L, IFI6, IFIT1, IFIT3, IFITM1, IFITM3, IGF1, IGFBP4, IGFBP5, IGFBP6, IGFBP7, IL11RA, IL32, IL6ST, IQGAP1, IRF7, ISG15, ISLR, ITGA11, ITGA5, ITGAV, ITGB1, ITGB5, ITIH5, ITM2B, ITM2C, JUN, JUP, KAZALD1, KDELR2, KITLG, KLF2, KLF4, KLF6, KLF9, KRT1, KRT10, KRT14, KRT15, KRT2, KRT5, KRTDAP, LAMA2, LAMC1, LAP3, LDB2, LDHA, LEPR, LGALS3, LGALS3BP, LGALS7, LGALS7B, LIMA1, LIMS1, LMCD1, LMNA, LOC102724023, LOXL2, LRP1, LRRC32, LRRC59, LRRFIP1, LRRFIP2, LTBP4, LTBR, LY6D, LY6E, MAFB, MAP1A, MAP1B, MAP1LC3B, MAP3K8, MARCKS, MASP1, MATN4, MCUB, MEDAG, METTL9, MFAP2, MFAP5, MFGE8, MGLL, MGST1, MLLT10, MMP3, MRC2, MRPL41, MRPL52, MT1A, MT1E, MT1M, MT1X, MT2A, MTCH1, MTLN, MVP, MX1, MX2, MXRA5, MXRA8, MYH9, MYL6, MYL9, MYOF, MZT2B, NAA10, NAA38, NAAA, NACA, NAMPT, NBPF1, NBPF26, NCOR2, NDFIP1, NDUFA1, NDUFA11, NDUFA13, NDUFA3, NDUFB1, NDUFB4, NDUFS5, NEDD8, NID1, NINJ2, NME1, NME2, NNMT, NOP53, NR1D1, NR4A1, NR4A3, NRN1, NT5C, NT5E, NUCKS1, OAF, OAS1, OAS2, OAS3, OLFM2, OSR1, OSR2, P4HA3, P4HB, PAM, PAMR1, PARP9, PCOLCE2, PDE4D, PDGFRB, PDK4, PDLIM1, PDLIM2, PDPN, PENK, PER3, PERP, PET100, PFDN5, PFN1, PGLS, PHPT1, PI16, PIGT, PIM1, PITHD1, PKM, PLA2G2A, PLAAT3, PLAAT4, PLAC9, PLBD1, PLBD2, PLEC, PLK2, PLP2, PLPP1, PLSCR1, PNPLA2, POLDIP2, POSTN, PPDPF, PPIC, PPM1G, PPP1R10, PPP1R15A, PREB, PRELID1, PRELP, PRG4, PROCR, PRRX1, PRSS23, PSMA1, PSMB8, PSMB9, PSME1, PTGDS, PTGES, PTGIS, PTN, PXDC1, PYCARD, R3HDM4, RAB13, RAB32, RAB5IF, RAB7A, RACK1, RANBP1, RARRES2, RBCK1, RBMS1, RCN1, RETREG1, RGCC, RGS16, RHEB, RHOB, RIPOR2, RNASEK, RNF130, RNF19A, RNF213, ROMO1, RRAGA, RSAD2, RSL1D1, RSRP1, RUNX1, S100A10, S100A11, S100A14, S100A2, S100A3, S100A4, S100A6, SAT1, SCAND1, SCARB2, SCCPDH, SDHD, SEC61G, SELENOS, SEMA3B, SEMA3C, SERF2, SERPINE2, SERPINF1, SERPINH1, SFN, SFRP1, SFRP2, SFRP4, SGCA, SGK1, SH3BGRL3, SH3GL1, SH3GLB1, SHFL, SHISA4, SHISA5, SIGIRR, SIPA1L2, SLC2A3, SLC39A14, SLC39A8, SLFN5, SLIRP, SLIT3, SMIM12, SMIM14, SMIM7, SNAI1, SNRPG, SNX9, SOD2, SOD3, SP100, SP5, SPG21, SPHK1, SPOCK1, SPON1, SPON2, SPPL2A, SPTAN1, SPTBN1, SRPX, SRPX2, SSC5D, STAT1, STAT2, STAT3, STC1, STEAP1, STEAP2, STEAP4, STMN2, STMP1, SVIL, TAGLN2, TCF4, TFG, TGFBR2, TGFBR3, TGIF1, THBS1, THBS2, THY1, TIMM8B, TIMP1, TIMP3, TLNRD1, TMBIM4, TMCO1, TMEM160, TMEM165, TMEM176A, TMEM176B, TMEM179B, TMEM258, TMSB10, TMSB4X, TNC, TNFAIP6, TNFRSF11B, TNFRSF12A, TNXB, TPM2, TPM4, TPT1, TSHZ2, TSPAN3, TSPAN8, TUBA1C, TUBB2A, TUBB6, TWIST2, TXNIP, TYMP, U2AF1, UAP1, UBA52, UBB, UBC, UBE2E3, UBE2J2, UBE2L6, UGDH, UGP2, UQCR10, UQCRFS1, UQCRQ, VCAN, VCL, VDAC1, VMP1, WARS1, WDR1, WIF1, WIPI1, XAF1, XBP1, YBX1, YIPF3, YWHAH, ZFP36L2, ZYX

Column: 12943_2021_1419_MOESM19_ESM.xlsx-C4_FB-3-Unnamed_0; 12943_2021_1419_MOESM19_ESM.xlsx-C4_FB-3-Gene
Caption: (Fig. S6A-B, Table S16). Despite complete clinical clearance, general decreases in inflammatory mediators (Tables S17-S**18**)  Additional file 19: Table S18
Genes (477): AADAC, ABL1, ABL2, ACAA1, ACADVL, ACAP2, ACKR3, ADAR, ADM, AEBP1, AHNAK2, AK3, AKR1C1, AKR1C2, ALDH1A1, ANGPTL1, ANGPTL2, ANK2, ANKRD28, ANXA11, ANXA2, ANXA5, AOX1, APOE, APOL6, AQP1, AQP3, ARF5, ARID5B, ARL2, ARL6IP1, ARPC2, ARRDC3, ASS1, ATF4, ATP5F1D, ATP5F1E, ATP5ME, ATP5MF, ATP5MJ, ATP5MK, B2M, BAG1, BAG2, BASP1, BIN1, BST2, BTG1, C11orf96, C15orf61, C1QBP, C1R, C1S, C1orf21, C5orf24, CAB39L, CAPN2, CAVIN3, CCDC69, CCDC85B, CCN1, CCN2, CCN5, CD248, CD34, CD47, CD55, CD68, CD9, CDH13, CDIPT, CEBPB, CEBPD, CERCAM, CFB, CFD, CHRAC1, CILP, CIMAP1B, CLEC3B, CLTB, CLU, CNN3, COL12A1, COL14A1, COL17A1, COL1A1, COL4A1, COL4A2, COL5A2, COL6A1, COL6A2, COL6A3, COMP, COMT, COPS9, COX7A1, CPXM1, CRABP2, CRAT, CRIP1, CRISPLD2, CRTAP, CSNK2B, CST3, CTHRC1, CTSA, CTSF, CXCL12, CYB5R3, CYBRD1, CYC1, DBN1, DDIT4, DEK, DESI2, DKK3, DMKN, DNAJB1, DNAJC1, DPP7, DPT, DPYSL2, DSC3, DSG1, DSP, DSTN, DYNC1H1, ECM1, EDNRB, EEF1B2, EEF1G, EEF2, EIF2AK2, EIF2S2, EIF5A, ELOB, EMCN, EMD, EMP3, ENO1, EPN1, EPSTI1, ERRFI1, F3, FAAP20, FABP5, FBN1, FEZ1, FGF7, FGFR1, FHL1, FIBIN, FILIP1L, FKBP9, FLNA, FMOD, FN1, FSTL1, FTH1, GADD45GIP1, GALNT15, GEM, GLRX, GLUD1, GNPTG, GPX3, GPX4, GSN, GSTM5, GTF3A, GUK1, H4C3, HEG1, HERC6, HES1, HEXB, HIF1A, HLA-A, HLA-B, HLA-C, HLA-E, HM13, HMCN1, HMG20B, HMGN1, HMGN2, HOXC6, HSD3B7, HSP90AA1, HSP90AB1, HSPA1A, HSPA1B, HSPB1, HSPB6, HSPH1, HTATIP2, HTRA3, HYI, ID4, IFI27, IFI35, IFI44L, IFI6, IFIT1, IFIT3, IFITM1, IFITM3, IGF1, IGFBP3, IGFBP4, IGFBP5, IGFBP6, IGFBP7, IL11RA, IL32, IL33, IL6, IL6ST, IRF7, ISG15, ISLR, ITGB1, ITGB5, ITGBL1, ITM2B, JUND, JUP, KCNE4, KDELR2, KLF10, KLF6, KLF9, KRT1, KRT10, KRT14, KRT2, KRT5, KRTDAP, LAMC1, LAP3, LARP6, LDHA, LGALS3, LGALS3BP, LGALS7, LGALS7B, LIMA1, LIMS1, LMNA, LRP1, LY6D, LY6E, MAFB, MAP1LC3A, MAP3K8, MASP1, MCUB, MEDAG, METTL5, METTL9, MFAP5, MGST1, MMP2, MPG, MPST, MRC2, MRPL41, MRPL52, MRPS6, MT1E, MT1M, MT2A, MTCH1, MX1, MX2, MXRA8, MYL9, MYOC, MYOF, NAA38, NAAA, NCOA7, NCOR1, NCOR2, NDUFA1, NDUFA11, NDUFA13, NDUFA3, NDUFA6, NDUFB1, NDUFC1, NEDD8, NFKBIA, NID1, NIPSNAP2, NME1, NME2, NNMT, NR4A1, NR4A2, NR4A3, NT5C, NT5E, NTRK2, OAS1, OAS2, OASL, OSBPL8, OST4, P4HB, PAIP1, PAM, PAMR1, PARVA, PCBP2, PCOLCE2, PDE4D, PDGFRB, PDK4, PDPN, PER1, PERP, PET100, PFN1, PGLS, PHLDA1, PI16, PIGT, PITHD1, PLA2G2A, PLAAT3, PLAC9, PLBD1, PLEC, PLPP1, PLSCR1, PLTP, PNPLA2, POLDIP2, POLE4, POLR2L, POMP, PPIC, PPM1G, PPP1R10, PRELID1, PRELP, PRG4, PRRX1, PRSS23, PSME2, PTGDS, PTGES, PTGIS, PTN, RAB32, RAB4A, RAB5IF, RACK1, RAMP2, RARRES2, RBMS1, RCN1, REV3L, RGS16, RHOB, RNASEK, RNF130, RNF19A, RNF213, RNF24, ROMO1, RRAGA, RSAD2, RSRP1, S100A10, S100A14, S100A2, S100A4, S100A6, SARAF, SASH1, SAT1, SCARA3, SCARB2, SDHD, SELENOS, SEMA3C, SERF2, SERPINF1, SERTAD1, SFN, SFRP1, SFRP2, SFRP4, SH3BGRL3, SH3GLB1, SHFL, SHISA4, SHISA5, SIGIRR, SIGMAR1, SLC5A3, SLFN5, SLIRP, SLIT3, SMIM7, SNAI1, SNRPG, SNX21, SNX9, SOD2, SP100, SPARC, SPON1, SPON2, SPPL2A, SPR, SPRY1, SPRYD3, SPTAN1, SPTBN1, SRPX, SRPX2, SRRM2, SSC5D, STAT1, STAT2, STEAP4, STOM, SURF4, SYAP1, TAGLN2, TENT5A, TFG, THBS1, THBS2, THY1, TIMP3, TMBIM4, TMED1, TMEM147, TMEM160, TMEM165, TMEM258, TMSB10, TMSB4X, TNFSF10, TNMD, TNXB, TPM4, TPT1, TSC22D3, TSHZ2, TSPAN3, TUBB6, TUSC3, TXNIP, TYMP, UBE2D1, UBE2E3, UBE2J2, UBL5, UGP2, UQCR10, UQCRFS1, UQCRQ, VCAN, WIPI1, XAF1, XBP1, XRCC6, YBX1, ZFAND5, ZFP36, ZFP36L2

Column: 12943_2021_1419_MOESM19_ESM.xlsx-C5_FB-4-Unnamed_0; 12943_2021_1419_MOESM19_ESM.xlsx-C5_FB-4-Gene
Caption: (Fig. S6A-B, Table S16). Despite complete clinical clearance, general decreases in inflammatory mediators (Tables S17-S**18**)  Additional file 19: Table S18
Genes (609): ABL2, ACAA1, ACADVL, ACTN1, ACTR1A, ADAMDEC1, ADAMTS2, ADAR, ADH1B, ADIRF, AEBP1, AGPAT2, AHR, AK1, AK3, AKR1C1, ALDH3A2, ALDOA, ALG3, ANKRD28, ANPEP, ANXA11, ANXA5, AP2S1, APOD, APOE, APOL1, APOL2, APOL6, AQP3, ARF5, ARHGDIA, ARID5B, ARL2, ARL5A, ARL6IP1, ARL6IP4, ARPC2, ARPC3, ATOX1, ATP2A2, ATP5F1D, ATP5F1E, ATP5ME, ATP5MF, ATP5MJ, ATP5MK, AUP1, AXL, B2M, B4GALT1, BASP1, BIRC3, BMP1, BPGM, BST2, BTG3, C1QBP, C1QTNF6, C1R, C1S, C5orf24, CALD1, CALR, CALU, CAPN2, CAPS, CAVIN3, CCDC85B, CCL19, CCL26, CCL5, CCL8, CCN1, CCN2, CCN4, CD248, CD40, CD47, CD63, CD68, CD74, CDKN1A, CEBPB, CEBPD, CERCAM, CFAP410, CFB, CFL1, CHMP1B, CHN1, CHST15, CLEC2A, CLEC3B, CLMP, CLTC, CNN3, COL12A1, COL14A1, COL15A1, COL18A1, COL1A1, COL1A2, COL3A1, COL4A1, COL4A2, COL4A4, COL5A1, COL5A2, COL5A3, COL6A1, COL6A2, COL6A3, COL6A5, COL6A6, COMP, COPS8, COX5A, COX7A1, CPM, CPXM1, CPZ, CRABP1, CREB3L1, CRIP1, CRISPLD2, CRLF1, CRTAP, CSGALNACT1, CSNK2B, CST3, CTHRC1, CTSA, CTSB, CTSC, CTSK, CTSL, CTSO, CTSS, CTSZ, CXCL14, CXCL9, CYB5A, CYBA, CYC1, CYP7B1, CYSLTR2, DDOST, DEK, DEPP1, DESI2, DKK2, DMKN, DNAJB1, DNAJC1, DNAJC15, DPT, DRAM1, DRAP1, DSC3, DSG1, DSP, DYNC1H1, DYNLT1, EDNRB, EEF1A1, EEF1G, EEF2, EFEMP2, EIF2AK2, EIF2S2, EIF4A2, EIF5A, ELN, ELOB, EMC3, EMD, EMP1, EMP3, ENO1, EPSTI1, ERLEC1, ERRFI1, ETHE1, ETV7, F10, F13A1, F2R, F3, FAAP20, FABP5, FADS1, FAM107A, FAM110B, FAM20A, FAT1, FBN1, FCMR, FGF7, FHL1, FKBP10, FKBP11, FLNA, FLOT1, FMOD, FN1, FSTL1, FTH1, FTL, G6PC3, GADD45GIP1, GAPDH, GBP1, GBP2, GBP4, GBP5, GEM, GGT5, GLIPR1, GLIS3, GLRX, GLUD1, GMFG, GNPTG, GOLM1, GPM6B, GPX4, GPX8, GRB2, GREM1, GSDMD, GSTK1, GTF3A, GUCY1A1, GUK1, GYPC, HAPLN3, HEG1, HEXB, HIF1A, HLA-A, HLA-B, HLA-C, HLA-DRA, HLA-DRB1, HLA-DRB5, HLA-E, HLA-F, HM13, HMCN1, HMG20B, HMGN1, HNRNPAB, HSP90AA1, HSP90AB1, HSPA1A, HSPA1B, HSPB1, HSPB7, HSPH1, HTATIP2, HTRA3, ID1, ID2, ID3, IER2, IFI16, IFI27, IFI35, IFI44L, IFI6, IFIT3, IFITM1, IFITM3, IFT57, IGF1, IGFBP4, IGFBP6, IGFBP7, IKBIP, IL15RA, IL18BP, IL1R1, IL32, IL4I1, IL6, INHBA, IRF7, ISG15, ISG20, ITGAV, ITGB1, ITIH5, ITM2B, JTB, JUN, JUP, KDELR2, KDELR3, KLF6, KLF9, KRT1, KRT10, KRT14, KRT2, KRT5, KRTDAP, LAMA2, LAMB1, LAP3, LATS2, LDHA, LEPR, LGALS3BP, LGALS7, LGALS7B, LGALS9, LGMN, LIMA1, LMNA, LOXL2, LPL, LRRC15, LRRC59, LRRN4CL, LTBP1, LTBP2, LY6D, LY6E, MAFB, MAMDC2, MAP1LC3A, MAP1LC3B, MASP1, MCUB, MEDAG, METTL9, MFGE8, MGLL, MGP, MGST3, MICALL2, MIF, MME, MMP19, MRC2, MRPL36, MRPL41, MRPL52, MRPS12, MSC, MT1E, MT1M, MT2A, MTCH1, MVP, MX1, MX2, MYDGF, MYH9, MYL12A, MYLIP, MYO1B, MYO1D, MYOF, MZT2B, NAA38, NAAA, NANS, NDUFA1, NDUFA3, NDUFB1, NDUFB4, NDUFV2, NECTIN2, NEDD8, NFIL3, NFKBIA, NICOL1, NID1, NID2, NIPSNAP2, NME4, NMI, NNMT, NRCAM, NREP, NT5C, OAS1, OAS2, OAS3, OASL, OPTN, OSTC, P3H1, P4HB, PAK2, PAPSS2, PARP14, PARP9, PARVB, PCOLCE, PCSK1, PDCD5, PDE4D, PDGFRA, PDGFRB, PDIA3, PDLIM4, PDPN, PERP, PET100, PFN1, PGLS, PHLDA1, PI15, PI16, PITPNC1, PKM, PLA2G2A, PLAAT4, PLEC, PLPP1, PLSCR1, PNPLA2, POLDIP2, POMP, POSTN, PPA1, PPIB, PPIC, PPM1G, PRDX4, PRELID1, PRR16, PRRX1, PRSS23, PSMB10, PSMB8, PSMB9, PSMD7, PSMD8, PSME1, PSME2, PTGES, PTPRE, PXDN, R3HDM4, RAB13, RAB31, RAB32, RAB4A, RAB5IF, RANBP1, RAP1B, RARRES2, RBM17, RBMS1, RCN1, RCN3, RGCC, RGS16, RNASEK, RNF115, RNF130, RNF213, ROMO1, RPN1, RRAGA, RRAS, RRBP1, RSRP1, RUNX1, S100A10, S100A11, S100A13, S100A14, S100A2, S100A3, S100A4, S100A6, SAMHD1, SAT1, SCARB2, SDF2L1, SDHD, SEC61G, SEC62, SELENOM, SELENOP, SELENOS, SEM1, SERF2, SERP1, SERPINE2, SERPINF1, SERPING1, SERPINH1, SFN, SGCA, SGK1, SH3BGRL3, SH3GLB1, SHFL, SHISA5, SLC16A3, SLC39A14, SLC39A8, SLFN5, SLIRP, SMIM3, SMIM7, SNAI1, SNRPG, SNX3, SNX9, SOD2, SP100, SPARC, SPATS2L, SPHK1, SPON1, SPPL2A, SRA1, SRPX, SSR3, SSR4, STAT1, STAT2, STAT3, STEAP1, STEAP2, STEAP4, STK17B, STMN1, STMN2, STMP1, SUGCT, SULF1, SURF4, SYAP1, TAGLN2, TAP1, TAPBP, TFG, THY1, TIMP1, TIMP4, TMBIM4, TMED3, TMED9, TMEM119, TMEM147, TMEM150C, TMEM160, TMEM165, TMEM176A, TMEM176B, TMEM208, TMEM258, TMEM263, TMEM50A, TMEM52, TMSB10, TMSB4X, TNC, TNFRSF12A, TNFSF10, TNIP1, TPI1, TPM4, TPT1, TSHZ2, TSPAN3, TSPAN5, TUBA1C, TUBB6, TUSC3, TWIST2, TXNIP, TYMP, UBD, UBE2D1, UBE2J2, UBE2L6, UBL5, UGP2, UQCRFS1, UQCRQ, VAMP5, VCAM1, VCL, VMP1, VSTM4, WARS1, WIF1, WIPI1, WLS, WNT5A, XAF1, XBP1, YBX1, YIF1A, YIPF3, YWHAB, ZDHHC24, ZFP36L1, ZNFX1, ZYX
